Paper: PMC10102533
Gene lists read by software from the paper's tables and supplementary files (Rummagene). Names were converted to human gene symbols, whatever the organism studied; row order is not kept.

Column: main.nxml--Gene
Caption: Primers used for the determination of mRNA expression levels in murine macrophagesCCL2CD206CXCL1CXCL2iNOSIL-6IL-10TNF-αTrem1GAPDH
Genes (7): CXCL2, MRC1, IL6, CCL2, CXCL1, IL10, GAPDH
